Gene lists read by software from the paper's tables and supplementary files (Rummagene). Names were converted to human gene symbols, whatever the organism studied; row order is not kept.

Genes (6): GYS2, PHKG1, PHKG2, PYGB, PYGL, PYGM
Column: jexbio-228-250397.nxml-Table_1-Gene

Paper: PMC12377813
